Paper: PMC10772457 (part 4 of 14)
Source: Rummagene, which extracts columns of genes from supplementary tables. Genes are given as human symbols even where the study used another organism, and not in the table's order.

Column: mmc2.xlsx-SAVIdataset_NK-NKs_1; mmc2.xlsx-SAVIdataset_MonocytesAndDCs-Monocytes_and_DCs_1
Genes (1258): ABCA1, ABCG1, ABHD12, ABHD17A, ABI3, ABR, ABRACL, ACAA1, ACAP2, ACSL1, ACSL3, ACTB, ACTG1, ACTR2, ADAM10, ADAM17, ADAR, ADM, ADRB2, AFF1, AFF4, AGRN, AIF1, AIMP1, AK2, AKAP9, AKR1A1, ALAS1, ALCAM, ALDH2, ANAPC11, ANAPC16, ANKRD10, ANKRD28, ANKRD33B, ANKRD44, ANP32A, ANXA1, ANXA2, ANXA2R, ANXA4, ANXA5, ANXA6, AP1S2, AP2S1, AP5B1, APBB1IP, APOBEC3A, APOBEC3C, APOBR, APOL2, APOL6, AQP9, ARAP2, ARHGAP30, ARHGDIB, ARID1B, ARID4B, ARID5A, ARL5B, ARL6IP1, ARL6IP5, ARL8B, ARLN, ARPC1B, ARPC2, ARPC3, ARPC4, ARPC5, ARRB1, ASAH1, ASGR1, ATF3, ATF4, ATF5, ATG16L2, ATM, ATOX1, ATP11B, ATP1B1, ATP2B1, ATP2C1, ATP5F1A, ATP5F1B, ATP5F1C, ATP5F1E, ATP5IF1, ATP5MC1, ATP5MC3, ATP5ME, ATP5MF, ATP5MG, ATP5MJ, ATP5MK, ATP5PB, ATP5PD, ATP5PF, ATP5PO, ATP6V0E1, ATP6V1B2, ATP6V1D, ATP6V1G1, ATRX, AURKAIP1, AZIN1, B2M, B3GNT2, B3GNT5, B4GALT5, BACH1, BANF1, BAX, BCL2A1, BCL2L11, BHLHE40, BIN1, BIN2, BIRC2, BLOC1S1, BLVRB, BRAF, BRCA2, BST2, BTAF1, BTG1, BTG3, BTK, BZW1, C11orf58, C12orf57, C1orf162, C21orf91, C3AR1, C5AR1, C9orf72, C9orf78, CACNA1A, CACYBP, CALHM6, CALM2, CALM3, CALML4, CAMK1, CAMK2D, CAP1, CAPZA1, CAPZB, CARD16, CARD8, CASP1, CAST, CAT, CBR1, CBX6, CCDC117, CCDC12, CCDC71L, CCL3, CCL3L1, CCL4, CCL4L2, CCL5, CCND3, CCNDBP1, CCNL1, CCT3, CCT5, CCT6A, CCT7, CCT8, CD109, CD14, CD164, CD2AP, CD2BP2, CD300A, CD300E, CD36, CD37, CD38, CD47, CD52, CD53, CD55, CD69, CD74, CD79A, CD79B, CD83, CD93, CDADC1, CDC42, CDC42EP3, CDC42SE1, CDK16, CDK2AP2, CDKN1A, CDKN1C, CEBPD, CELF2, CERS6, CERT1, CFD, CFL1, CFLAR, CFP, CHD1, CHD2, CHMP2A, CHMP4A, CHMP5, CHST11, CIAO2A, CIAO2B, CIRBP, CITED2, CKLF, CLEC12A, CLEC4A, CLEC7A, CLN3, CLNS1A, CLTA, CLTB, CMIP, CMPK2, CMTM7, CNBP, CNIH4, CNOT1, CNPY3, COG3, COMMD7, COMMD8, COMMD9, COPS6, COPZ1, CORO1A, COTL1, COX14, COX16, COX5A, COX5B, COX6A1, COX6B1, COX7A2, COX7C, COX8A, COXFA4, COXFA4L3, CPEB2, CPNE1, CPPED1, CR1, CREB5, CREM, CRIP1, CSF1R, CSF3R, CSK, CSNK1A1, CSRNP1, CSTB, CTBP2, CTSC, CTSS, CX3CR1, CXCL10, CXCL11, CYBA, CYBB, CYBC1, CYFIP1, CYLD, CYRIB, CYTH4, CYTIP, DAD1, DAP, DAPP1, DBF4, DBI, DBNL, DCP1A, DCXR, DDX17, DDX18, DDX21, DDX27, DDX3X, DDX3Y, DDX46, DDX60L, DECR1, DEFB1, DENND1B, DENND4A, DENND5A, DENR, DGCR6, DGUOK, DHRS7, DHX58, DIAPH1, DIPK2A, DNAAF1, DNAJA1, DNAJB4, DNAJB6, DNAJC8, DOCK11, DOCK2, DOCK4, DOCK8, DOK2, DPYD, DPYSL2, DRAM1, DRAM2, DRAP1, DSE, DUSP1, DUSP2, DUSP6, DUT, DYNC1H1, DYNC1I2, DYNLL1, DYRK1A, ECH1, EDF1, EFHD2, EGR1, EGR3, EHD4, EID1, EID2, EIF1, EIF1B, EIF2AK2, EIF2S2, EIF2S3, EIF4A1, EIF4E2, EIF5B, ELF1, ELL2, ELOB, EMP1, EMP3, ENDOD1, ENO1, ENPP2, ENTPD1, EPB41L3, EREG, ERH, ESYT2, ETF1, ETS2, ETV3, ETV6, EVL, EXOSC9, EXT1, EZH2, F13A1, FABP5, FAM89B, FBXL5, FBXO34, FCER1G, FCGR3A, FDX1, FEM1C, FERMT3, FGD2, FGL2, FGR, FKBP1A, FKBP3, FKBP5, FLOT2, FNBP4, FNIP2, FOS, FOXC1, FPR1, FTH1, FTL, FUT4, FXYD5, FYB1, FYN, FZD1, GAB2, GABARAPL1, GABARAPL2, GADD45B, GADD45GIP1, GALNT2, GALNT3, GAPT, GAS7, GASK1B, GBP1, GBP2, GBP4, GBP5, GBP7, GCH1, GDI2, GHITM, GIMAP4, GIT2, GLIPR1, GLIPR2, GLRX, GLRX5, GMFG, GNA13, GNAI2, GNAQ, GNB2, GNB4, GNG10, GNG11, GNLY, GOLGA4, GOLPH3, GP1BB, GPBAR1, GPBP1, GPR65, GPSM3, GRB2, GRK3, GRK6, GRN, GSTO1, GSTP1, GTF2A2, GTF2B, GTF2H5, GTF3C6, GYG1, GYPC, H1-10, HACD4, HAPLN3, HBA1, HBA2, HBB, HCK, HCLS1, HDAC1, HECA, HELZ2, HERC5, HERPUD1, HES4, HIF1A, HIGD1A, HIKESHI, HLA-A, HLA-C, HLA-DQA2, HLA-DRB1, HLA-E, HMGA1, HMGB1, HMGB2, HMGB3, HMGN2, HMGN4, HMOX1, HNRNPA3, HNRNPDL, HNRNPH1, HNRNPLL, HNRNPR, HP1BP3, HRH2, HSBP1, HSD17B10, HSP90AB1, HSP90B1, HSPA8, HSPB1, HSPD1, HSPE1, ICAM1, ICAM2, ID2, IDH2, IDO1, IER2, IFI30, IFI35, IFI44, IFIH1, IFIT1, IFIT2, IFIT3, IFIT5, IFITM1, IFITM2, IFITM3, IFNA1, IFNA14, IFNA8, IFNAR1, IFNB1, IFNE, IGFLR1, IGSF6, IK, IL10RA, IL12A, IL15, IL15RA, IL1B, IL1R1, IL1RN, IL27, IL2RG, IL4I1, IL6, IL6ST, INHBA, INSIG1, IQGAP1, IRAK1, IRAK2, IRAK3, IRF1, IRF8, ISCU, ISG15, ISG20, ITGA4, ITGA5, ITGAL, ITGAX, ITGB8, ITM2C, ITPR1, ITPRID2, JAG1, JAML, JARID2, JCHAIN, JDP2, JOSD1, JPT1, JTB, JUND, KDELR2, KDM5B, KDM6A, KDM6B, KLF2, KLF4, KLF6, KLF7, KMT2C, KPNA4, KPNB1, KRR1, KRTCAP2, LACTB, LAMTOR1, LAMTOR2, LAMTOR4, LAMTOR5, LAP3, LAT2, LBR, LCOR, LCP1, LCP2, LDHA, LDLR, LEPROT, LEPROTL1, LGALS1, LGALS3, LGALS9, LHFPL2, LILRA1, LILRB3, LILRB4, LIMD2, LLPH, LMAN2, LMNA, LMNB1, LONRF1, LPIN2, LRRC25, LRRC4, LRRFIP1, LRRFIP2, LRRK2, LSM10, LSM3, LSM5, LSM6, LSM7, LSP1, LST1, LTA4H, LTB, LY6E, LY96, LYN, LYSMD2, LYST, M6PR, MAFB, MAFF, MANF, MAP1LC3A, MAP2K1, MAP3K1, MAP3K2, MAP4K4, MAPK1, MAPK6, MAPKAPK2, MAPKAPK3, MAPRE2, MARCHF1, MARCKS, MASTL, MAT2A, MBNL1, MBOAT7, MCTS1, MDH1, MDM2, MDM4, MEA1, MEAF6, MECP2, MED13, MED13L, MEF2C, MEGF9, MFSD1, MGST1, MIA3, MIS18BP1, MITF, MN1, MNDA, MORF4L1, MPEG1, MPHOSPH8, MPP1, MRPL20, MRPL41, MRPL51, MRPL52, MRPL57, MRPS18C, MRPS21, MRPS6, MS4A4A, MS4A6A, MS4A7, MT-ATP6, MT-CO2, MT-CO3, MT-CYB, MT-ND1, MT-ND3, MTCH1, MTHFR, MTSS1, MX1, MXD1, MYCBP, MYCBP2, MYDGF, MYL12A, MYL12B, MYL6, MYO1F, N4BP1, NAA38, NAAA, NABP1, NAGK, NAIP, NAMPT, NAPRT, NARS1, NCOA4, NCOA7, NCS1, NDFIP1, NDUFA1, NDUFA11, NDUFA13, NDUFA2, NDUFA3, NDUFA5, NDUFAB1, NDUFB1, NDUFB2, NDUFB3, NDUFB5, NDUFB7, NDUFC1, NDUFC2, NDUFS2, NDUFS5, NDUFS6, NDUFS7, NDUFS8, NDUFV2, NDUFV3, NECTIN2, NEDD4L, NEDD8, NEMP1, NEU4, NEURL3, NEXN, NFAT5, NFIL3, NFKB1, NFKB2, NFKBIZ, NHP2, NIBAN1, NICOL1, NIN, NINJ1, NKG7, NMT1, NOP10, NOTCH2, NPL, NPM1, NR3C1, NR4A2, NR4A3, NRDC, NRGN, NRIP1, NRP2, NUCLEOLIN, NUDC, NUDT16, NUDT22, NUMB, OAS1, OAS2, OAS3, OASL, OAZ1, OAZ2, OCIAD1, ORAI2, OSCAR, OSER1, OSTC, OSTF1, OTUD1, OTULINL, P2RX4, P2RY13, PA2G4, PABPC4, PAIP2, PAK1, PAK2, PARK7, PARP14, PARVG, PATL1, PCGF5, PCMT1, PDAP1, PDCD5, PDCD6, PDE4A, PDE4B, PDIA4, PDIA6, PECAM1, PELI1, PER1, PET100, PF4, PFKFB3, PFN1, PGAP1, PGK1, PHB1, PHKB, PHLDA1, PIM3, PIN4, PIP4K2A, PLA1A, PLAC8, PLAUR, PLD4, PLEK, PLEKHJ1, PLEKHM2, PLXNC1, PMAIP1, PML, PNPLA6, PNPLA8, PNPT1, PNRC1, PNRC2, POLD4, POLE4, POLR1F, POLR2F, POLR2L, POLR3GL, POMP, POU2F2, PPA1, PPA2, PPBP, PPCS, PPDPF, PPIA, PPM1G, PPP1CA, PPP1CB, PPP1CC, PPP1R15A, PPP2R2D, PPP4C, PPP4R2, PRDM1, PRDM8, PRDX1, PRDX3, PRDX5, PRELID1, PRKAR1A, PRKCB, PRMT2, PRR13, PRRC2C, PRXL2C, PSENEN, PSMA1, PSMA3, PSMA4, PSMA5, PSMA6, PSMA7, PSMB10, PSMB2, PSMB3, PSMB6, PSMB9, PSMC5, PSMD12, PSMD13, PSMD4, PSMD8, PSME1, PSME2, PSTPIP2, PTAFR, PTGES3, PTGS2, PTMA, PTPN1, PTPN6, PTPRC, PTPRE, PTTG1IP, PTX3, PYCARD, PYGL, PYURF, QKI, RAB10, RAB11A, RAB31, RAB5A, RAB5IF, RAB7A, RAB8B, RAC1, RAC2, RAF1, RALB, RALBP1, RAN, RANBP1, RAP1A, RAPGEF2, RASGRP2, RASGRP3, RASSF2, RASSF3, RB1, RBBP4, RBBP6, RBMS2, RBP7, RBX1, RCSD1, REEP5, REL, RER1, RGCC, RGS1, RGS19, RGS2, RHEB, RHOA, RHOC, RHOG, RHOU, RICTOR, RIGI, RIN2, RIPK1, RIPK2, RIPOR2, RLIM, RNASET2, RNF13, RNF144B, RNF181, RNF19A, RNF19B, RNF213, ROMO1, RP2, RPL13A, RPL21, RPL27A, RPL30, RPL31, RPL35, RPL41, RPL7, RPS17, RPS19, RPS27, RPS27L, RPS4Y1, RRAS, RREB1, RSAD2, RTCB, RTF2, RUNX3, RYBP, S100A10, S100A11, S100A4, S100A6, S100A8, SAMD9, SAMD9L, SAMHD1, SAMSN1, SAP18, SAP30, SAR1A, SARAF, SASH3, SAT1, SATB1, SCIMP, SCP2, SDCBP, SDF2L1, SDHB, SDHC, SDHD, SEC61G, SEC62, SELENOF, SELENOH, SELENOK, SELL, SELPLG, SEM1, SEPTIN7, SEPTIN9, SERBP1, SERF2, SERPINA1, SERPINB9, SET, SF3B6, SFT2D1, SFT2D2, SGK1, SGMS1, SGTB, SH3BGRL, SH3BGRL3, SH3BP2, SH3KBP1, SH3RF1, SHFL, SHISA5, SHKBP1, SIAH2, SIGLEC14, SKAP2, SKI, SKIC8, SKP1, SLA, SLAMF7, SLC11A1, SLC16A3, SLC1A3, SLC24A4, SLC25A28, SLC25A37, SLC26A11, SLC38A2, SLC71A1, SLC7A5, SLC9A8, SLIRP, SMAP2, SMARCA5, SMC1A, SMCHD1, SMCO4, SMG1, SMIM14, SMOX, SMU1, SNAP23, SNRPB2, SNRPD1, SNRPD2, SNRPD3, SNRPE, SNRPG, SNU13, SNX10, SNX17, SNX18, SNX2, SNX3, SNX6, SOCS1, SOCS3, SOD1, SOD2, SPAG9, SPCS1, SPCS2, SPG21, SPI1, SPN, SPRY2, SRC, SRGAP2, SRI, SRP14, SRP9, SRSF7, SRSF9, SSBP1, SSH2, SSNA1, SSR3, SSU72, ST8SIA4, STAT1, STK10, STK17A, STK17B, STK4, STMP1, STX11, STX7, STX8, STXBP2, SUCLG1, SUMO2, SUMO3, SYNE3, SYNGR2, TAF15, TAGAP, TALDO1, TAOK1, TAOK3, TAPBP, TBCA, TBCB, TBXAS1, TENT4A, TENT4B, TENT5A, TFRC, TGFB1, TGFBR2, TGIF1, THOC7, TICAM1, TIMM8B, TIMP1, TIMP2, TIPARP, TLN1, TLR4, TMBIM4, TMBIM6, TMC6, TMCO1, TMED10, TMED2, TMEM154, TMEM165, TMEM167A, TMEM179B, TMEM230, TMEM248, TMEM258, TMEM59, TMOD3, TMPO, TMSB4X, TMT1A, TNF, TNFAIP3, TNFAIP8, TNFRSF10B, TNFRSF1B, TNFRSF21, TNFSF10, TNFSF13B, TNIP1, TNRC6B, TOMM6, TP53BP2, TP53INP2, TPI1, TPM4, TPPP3, TPT1, TRAF1, TRAF3IP2, TRAPPC1, TRAPPC5, TREM1, TRIB2, TRIM25, TRIM26, TRIM38, TRIM56, TRIM8, TRMT112, TRPS1, TSC22D2, TSC22D3, TSLIG1, TSPAN14, TSPO, TSPOAP1, TTC39C, TUBA1B, TUT7, TXN, TXN2, TXNDC11, TXNDC17, TXNIP, TXNL4B, TYMP, TYROBP, UBC, UBE2I, UBE2L6, UBE2Z, UBL5, UBN2, UBR5, UCP2, UNC119, UNC93B1, UQCR10, UQCR11, UQCRB, UQCRC1, UQCRC2, UQCRQ, USP12, USP18, USP3, UTRN, VAMP2, VAMP8, VASP, VCAN, VCL, VCPIP1, VEGFA, VIM, VNN2, VPS13C, VPS29, VPS35, VSIR, WARS1, WAS, WASF2, WDFY1, WDFY2, WDR83OS, WHAMM, WIPF1, WNK1, WTAP, XBP1, XRCC5, XRN1, XRN2, YBX3, YME1L1, YPEL2, YPEL3, YWHAB, YWHAE, YWHAH, ZBP1, ZBTB16, ZBTB43, ZC3HAV1, ZCCHC2, ZFAND2A, ZFC3H1, ZFP36L1, ZFP36L2, ZFY, ZNF106, ZNF503, ZNF593, ZNF684, ZNFX1, ZNHIT1

Column: mmc2.xlsx-SAVIdataset_NK-NKs_2; mmc2.xlsx-SAVIdataset_MonocytesAndDCs-Monocytes_and_DCs_2
Genes (742): ABHD2, ACAP2, ACSL1, ACSL3, ACTB, ACTG1, ADAR, ADRB2, AGO1, AHNAK, AIF1, AKNA, ALDH1A1, ALDH2, ANKHD1, ANKRD11, ANKRD12, ANKRD28, ANP32B, ANXA1, ANXA2, ANXA4, ANXA5, APEX1, APOBEC3A, AQP9, ARHGDIB, ARHGEF2, ARID1A, ARID1B, ARID3A, ARL4C, ARPC1B, ARPC5, ARPC5L, ARRDC4, ATF3, ATF4, ATF5, ATOX1, ATP2B1, ATP5F1A, ATP5F1E, ATP5ME, ATP5MF, ATP5MJ, ATP5MK, ATP5PD, ATP6V0E1, B2M, B3GNT2, B4GALT5, BASP1, BAX, BCL2A1, BCLAF1, BIRC3, BLOC1S1, BLVRA, BNIP3L, BRD2, BST2, BTF3, BTG1, BZW1, C1orf162, C3AR1, C5AR1, CACUL1, CALM1, CALM2, CALM3, CALML4, CALR, CAMK1, CAPG, CAPN2, CAPZA1, CAPZA2, CARD16, CARD19, CAST, CBX6, CCL3, CCL3L1, CCL4, CCL4L2, CCL5, CCND3, CCNI, CCNY, CD14, CD163, CD1D, CD300A, CD33, CD36, CD4, CD44, CD47, CD48, CD52, CD53, CD63, CD69, CD79A, CD79B, CD83, CD84, CD93, CDC42, CDK2AP2, CDV3, CEBPA, CEBPB, CEBPD, CELF1, CEP170, CFD, CFL1, CHD1, CHD2, CHMP2A, CHMP5, CIAO2A, CIAO2B, CIITA, CIRBP, CITED2, CLEC12A, CLEC7A, CLIC1, CLU, CMPK2, CNIH4, COQ7, CORO1A, COTL1, COX5B, COX6A1, COX6B1, COX6C, COX7A2, COX7B, COX8A, COXFA4L3, CPEB4, CPVL, CR1, CRIP1, CRTAP, CSDE1, CSF3R, CSTB, CTNNB1, CX3CR1, CXCL16, CXCL8, CXXC5, CYBA, CYBB, CYCS, CYLD, CYP1B1, CYSTM1, DBI, DCP2, DDX17, DDX3X, DDX5, DDX6, DDX60, DDX60L, DNAAF1, DNAJB4, DRAP1, DTX3L, DYNC1I2, DYNLL1, DYNLRB1, EEF1A1, EEF1B2, EEF1G, EEF2, EHD4, EIF1, EIF2AK2, EIF2S3, EIF3D, EIF3E, EIF3F, EIF3H, EIF3L, EIF3M, EIF4B, EIF5, ELOB, EMP3, ENO1, EP300, EPSTI1, ETV3, EVI2B, FAU, FCER1A, FCER1G, FCGR1A, FCGR3A, FCGRT, FCN1, FGD2, FGR, FKBP1A, FKBP5, FMNL1, FOLR3, FOS, FOSL2, FXR1, G0S2, GABARAPL2, GBP1, GBP4, GCH1, GGA1, GLTP, GMFG, GNAS, GNG10, GNLY, GPR183, GRN, H1-10, H2AC6, H2AJ, H3-3B, HADHA, HBA1, HBA2, HBB, HBEGF, HBP1, HCK, HECTD1, HERC5, HES4, HIF1A, HIGD1A, HLA-DMA, HLA-DMB, HLA-DPA1, HLA-DPB1, HLA-DQA1, HLA-DQB1, HLA-DRA, HLA-DRB1, HLA-DRB5, HMGA1, HMGB1, HMGB2, HMOX1, HNMT, HNRNPA2B1, HNRNPH3, HP, HSP90AA1, HSPA1A, HSPA9, HSPB1, ICAM1, ICAM2, IDS, IER3, IFI16, IFI27, IFI27L2, IFI30, IFI35, IFI44, IFI44L, IFI6, IFIH1, IFIT1, IFIT2, IFIT3, IFITM1, IFITM2, IFITM3, IFNA2, IFNB1, IFNGR2, IL1RAP, IL2RG, IL6, IL6R, IRF1, IRF2BP2, IRF7, IRS2, ISG15, ISG20, ITGAE, ITGB2, IVNS1ABP, JCHAIN, JUNB, JUND, KCNK6, KCTD20, KDM5A, KDM6B, KLF13, KLF3, KLF4, KLF6, KLF7, KLF9, KLHDC7B, KMT2A, KPNB1, KRT10, LAMTOR2, LAP3, LAPTM5, LCP2, LDHA, LDLR, LENG8, LGALS1, LGALS3BP, LGALS9, LILRA1, LILRB1, LILRB2, LILRB4, LITAF, LMAN2, LONRF1, LRRC4, LST1, LTA4H, LTB, LUC7L3, LY6E, LY96, LYZ, MAFG, MAP3K1, MAP3K2, MAP3K20, MAP3K3, MARCKSL1, MARCO, MBP, MDM2, MDM4, MEF2D, MGAT1, MGAT4A, MIDN, MNDA, MOB1A, MRPL52, MRPS18C, MS4A4A, MSR1, MT-ATP6, MT-CO1, MT-CO2, MT-CO3, MT-CYB, MT-ND1, MT-ND3, MT-ND4, MT-ND5, MT1X, MT2A, MX1, MX2, MXD4, MXI1, MYD88, MYL12A, MYL12B, MYL6, MYO1F, MYO9B, MYOF, NACA, NAMPT, NANS, NAP1L1, NAPA, NAPRT, NCOA7, NDUFA1, NDUFA13, NDUFA3, NDUFAF3, NDUFB1, NDUFB2, NDUFB3, NDUFB9, NDUFS6, NEDD8, NFATC2IP, NFKBIA, NFKBID, NFKBIZ, NICOL1, NINJ1, NME1, NMI, NOP53, NOSIP, NPEPPS, NPL, NRGN, NT5C3A, NUDT16, NUDT3, NUFIP2, NUP214, NXT1, OAS1, OAS2, OAS3, OASL, OAZ1, OGFRL1, OSM, OSTF1, OTOF, OTUD1, PABPC1, PABPC4, PABPN1, PAG1, PARP14, PARP9, PATL1, PCBP2, PDCD4, PDIA4, PDIA6, PELI1, PFN1, PGK1, PHACTR1, PHB2, PHF11, PHIP, PHLDA1, PIAS1, PICALM, PID1, PIK3AP1, PIK3CG, PIK3R1, PIN4, PJA2, PKM, PLAC8, PLCG2, PLEKHF2, PLEKHO1, PLEKHO2, PLIN2, PLSCR1, PLXDC2, PMAIP1, PNISR, PNN, PNRC1, POLR2F, POLR2J3, POMP, POU2F2, PPDPF, PPIF, PPM1K, PPP1R15A, PPP1R18, PPP2R5C, PRDX1, PRDX5, PRELID1, PRMT2IP, PRNP, PRPF40A, PRR13, PSENEN, PSMA4, PSMA6, PSMA7, PSMB3, PSMB9, PSME1, PSME2, PTCH2, PTGER4, PTGS2, PTPN7, PYCARD, QKI, RAB10, RAB11FIP1, RAB31, RAB8A, RABGAP1L, RACK1, RAP1B, RAP2B, RASSF2, RBM3, RBM5, RBX1, REL, RELT, RFLNB, RGCC, RGS2, RHOA, RHOB, RHOQ, RIN2, RIPOR2, RIT1, RNASE2, RNASEK, RNF144B, RNF145, RNF149, RNF166, RNF213, ROMO1, RPL10, RPL10A, RPL13, RPL15, RPL17, RPL18, RPL22, RPL23, RPL24, RPL26, RPL29, RPL3, RPL30, RPL31, RPL35A, RPL37, RPL4, RPL5, RPL6, RPL7, RPL7A, RPL9, RPLP0, RPLP1, RPS10, RPS11, RPS12, RPS13, RPS15A, RPS16, RPS19, RPS2, RPS23, RPS24, RPS27A, RPS27L, RPS3, RPS3A, RPS4X, RPS4Y1, RPS6, RPS7, RPS8, RRAS, RSAD2, RSRP1, RXRA, S100A10, S100A11, S100A12, S100A4, S100A6, S100A8, S100A9, SAMD9, SAMD9L, SAP30, SAR1A, SBNO1, SCARB2, SCO2, SDF2L1, SEC11A, SEC61G, SELENOF, SELENOH, SELENOK, SELL, SELPLG, SEM1, SERF2, SERPINA1, SERTAD3, SF1, SF3B1, SFPQ, SFT2D1, SGK1, SH3BGRL3, SH3BP2, SHFL, SHISA5, SIAH2, SIGLEC1, SKAP2, SKP1, SLC25A3, SLC25A5, SLC25A6, SLC2A3, SLC43A2, SLC71A1, SLIRP, SMAP2, SMARCA5, SMCO4, SNX18, SNX3, SOCS1, SOD2, SORL1, SP110, SP3, SPATS2L, SPCS2, SQSTM1, SRP72, SRRM2, SRSF4, SRSF5, SSB, STAT1, STAT2, STX16, TAGAP, TAP1, TBCA, TCF25, TCF7L2, TCN2, TGFB1, TGFBI, THBD, THBS1, TIMM8B, TIMP1, TKT, TLE3, TMBIM6, TMCO1, TMEM123, TMEM167A, TMEM170B, TMEM176A, TMEM176B, TMEM258, TMEM59, TMEM70, TMSB10, TMSB4X, TNF, TNFAIP2, TNFAIP3, TNFAIP8, TNFRSF1A, TNFSF13B, TNNT1, TOMM20, TOMM7, TPM3, TPMT, TPT1, TRA2B, TRAPPC1, TRAPPC5, TRIM22, TRIM38, TTC3, TXNDC17, TXNIP, TYMP, TYROBP, UBE2L6, UBE2M, UBE2R2, UBL5, UGP2, UNC93B1, UPP1, UQCR10, UQCR11, UQCRQ, USP12, USP18, USP22, USP7, VAMP5, VCAN, VCPIP1, VEGFA, VIM, VMP1, VPS29, WARS1, WDR82, XAF1, YWHAH, YY1, ZBP1, ZBTB16, ZBTB7A, ZC3HAV1, ZDHHC7, ZEB2, ZFP36L1, ZFP36L2, ZFP91, ZFYVE16, ZNF106, ZNF207, ZNF281, ZNF292, ZNF331, ZNF385A, ZNF503, ZNFX1

Column: mmc2.xlsx-SAVIdataset_MonocytesAndDCs-Monocytes_and_DCs; mmc7.xlsx-DEG_-_SAVI_vs_CTRL_-_in_monoDCs-Unnamed_0
Genes (1348): A1BG, ABHD2, ABR, ACAP2, ACSL1, ACSL3, ACSL4, ACTB, ACTG1, ACTR2, ADAM10, ADAM17, ADAM9, ADAR, ADD1, ADGRE2, ADM, ADRB2, AFF1, AFF4, AGO1, AGO3, AGRN, AHNAK, AKAP9, AKNA, ALAS1, ALCAM, ALDH1A1, AMPD2, ANKHD1, ANKRD10, ANKRD12, ANKRD28, ANKRD33B, ANKRD44, ANP32A, ANP32B, ANXA1, ANXA2R, AP1S2, AP2A1, AP3S1, AP5B1, APBB1IP, APEX1, APOBEC3A, APOBR, APOL2, APOL6, AQP9, ARAP1, ARAP2, AREG, ARGLU1, ARHGAP30, ARHGAP45, ARHGEF2, ARID1A, ARID1B, ARID3A, ARID4B, ARID5A, ARL4C, ARL5B, ARL6IP1, ARL8B, ARMCX6, ARPC2, ARPC3, ARRB1, ARRB2, ARRDC3, ARRDC4, ASAH1, ASB8, ASH1L, ATF3, ATF5, ATF7IP, ATG16L2, ATG2A, ATM, ATP11B, ATP1B1, ATP2C1, ATP5F1A, ATP5F1B, ATP5F1C, ATP5PB, ATP5PO, ATP6V0A1, ATP6V0B, ATP6V1B2, ATP6V1G1, ATRX, ATXN10, ATXN2, AZIN1, B3GNT2, B3GNT5, B4GALT1, B4GALT5, BACH1, BASP1, BAZ1B, BAZ2B, BCL11A, BCL2A1, BCL2L11, BCL6, BCLAF1, BICD2, BIN1, BIRC6, BLVRA, BLZF1, BNIP3L, BORCS7, BPTF, BRAF, BRCA2, BRD2, BRI3, BRK1, BRWD1, BST2, BTAF1, BTF3, BTF3L4, BTG3, C12orf57, C21orf91, C5AR1, C9orf72, C9orf78, CACNA1A, CACUL1, CALHM6, CALM1, CALM2, CAMK2D, CAMLG, CANX, CAP1, CAPG, CAPRIN1, CAPZA2, CARD19, CASP1, CAST, CAT, CBL, CCDC117, CCDC12, CCDC50, CCL3, CCL3L1, CCL4, CCL4L2, CCL5, CCNDBP1, CCNI, CCNL1, CCR1, CCR7, CCT3, CCT6A, CCT8, CD109, CD163, CD1D, CD2AP, CD300LF, CD302, CD33, CD36, CD37, CD38, CD4, CD48, CD55, CD69, CD74, CD83, CD84, CD93, CDADC1, CDC40, CDC42EP3, CDC42SE2, CDK16, CDKN1A, CDKN1C, CDKN2A, CDKN2B, CDKN2D, CEBPA, CEBPB, CEBPD, CELF1, CELF2, CEP350, CERS6, CERT1, CES1, CFLAR, CGAS, CH25H, CHD4, CHMP3, CIAO1, CIB1, CIITA, CIMAP1B, CIRBP, CITED2, CKAP4, CKLF, CLEC10A, CLEC12A, CLEC4A, CLN3, CLNS1A, CLTA, CLU, CMPK2, CMTM3, CMTM6, CNBP, CNIH1, CNN2, CNPY3, COMMD6, COQ7, COTL1, COX7A2L, CPEB2, CPEB4, CPNE1, CPPED1, CPVL, CRBN, CREB5, CREM, CRTAP, CSDE1, CSF1R, CSF2RA, CSF3R, CSK, CSNK2A1, CSRNP1, CTBP2, CTCF, CTDSP1, CTDSP2, CTNNB1, CTSC, CTSL, CTSS, CXCL10, CXCL11, CXCL16, CXCL8, CXXC5, CYBB, CYCS, CYLD, CYP1B1, CYTH4, CYTIP, DAP, DAPP1, DBF4, DBI, DCP1A, DDHD1, DDX17, DDX18, DDX3X, DDX3Y, DDX46, DDX5, DDX6, DDX60, DDX60L, DEDD2, DEF8, DEFB1, DENND1B, DENND4A, DENND5A, DGCR6, DGKZ, DHRS7, DHX58, DHX9, DIAPH1, DIPK2A, DMXL2, DNAAF1, DNAJA1, DNAJB4, DNAJB6, DNAJC15, DNAJC8, DOCK2, DOCK4, DOK2, DPEP2, DPYD, DRAM1, DRAM2, DSE, DTX3L, DUSP1, DUSP6, DYNC1H1, DYNLL1, EBLN2, EEF1A1, EEF1B2, EEF1D, EEF1G, EEF2, EGR1, EGR3, EHD1, EHD4, EID1, EIF1B, EIF2AK2, EIF2S2, EIF2S3, EIF3D, EIF3E, EIF3F, EIF3H, EIF3K, EIF3L, EIF3M, EIF4A1, EIF4B, EIF4G2, ELF1, ELF2, ELK3, ELL2, EMP1, ENDOD1, ENG, ENPP2, ENTPD1, EPB41, EPN1, EPRS1, EPSTI1, EREG, ERP29, ESD, ESYT2, ETV3, EVI2B, EVI5, EXOSC9, EXT1, EZH2, FAM111A, FAM120A, FAM8A1, FAR1, FAS, FBXL5, FBXO34, FCAR, FCER1A, FCGR1A, FCGR2A, FCGRT, FCN1, FDX1, FEM1C, FERMT3, FFAR2, FGL2, FGR, FKBP1A, FMNL1, FNBP1, FNBP4, FNDC3A, FNIP2, FOLR3, FOS, FOSB, FOXC1, FOXO3, FPR1, FTH1, FUS, FUT4, FYB1, FYN, FZD1, G0S2, G3BP1, GABARAPL1, GADD45B, GALNT2, GALNT3, GAPT, GASK1B, GATAD1, GBP1, GBP2, GBP4, GBP5, GBP7, GCH1, GDI2, GGA1, GID8, GIMAP4, GIT2, GLG1, GLIPR1, GLRX, GLRX5, GLTP, GNA13, GNA15, GNAI2, GNAI3, GNAQ, GNB2, GNB4, GNG11, GNG2, GNLY, GNS, GP1BB, GPBP1, GPCPD1, GPR183, GPR65, GPT2, GPX4, GRB2, GRK2, GRK3, GRN, GSTM3, GSTP1, GTF2A2, GTF2B, GTPBP1, GYPC, H1-10, H2AC6, H3-3A, H3-3B, HACD4, HADHA, HAPLN3, HBEGF, HCK, HCLS1, HECA, HECTD1, HELZ2, HERC5, HERC6, HERPUD1, HES4, HHEX, HIF1A, HINT1, HLA-A, HLA-B, HLA-C, HLA-DMA, HLA-DMB, HLA-DPA1, HLA-DPB1, HLA-DQA1, HLA-DQA2, HLA-DRA, HLA-DRB1, HMGB1, HMGB3, HMGN1, HMGN2, HMGN3, HMOX1, HNMT, HNRNPA1, HNRNPA3, HNRNPDL, HNRNPF, HNRNPH1, HNRNPH3, HNRNPLL, HNRNPR, HOOK3, HP1BP3, HRH2, HSD17B11, HSH2D, HSP90AB1, HSPA1A, HSPA8, HSPA9, ID2, IDO1, IDS, IER2, IER3, IER5L, IFI27, IFI30, IFI35, IFI44, IFI44L, IFI6, IFIH1, IFIT1, IFIT2, IFIT3, IFIT5, IFITM1, IFITM2, IFITM3, IFNA1, IFNA14, IFNA2, IFNA8, IFNAR1, IFNAR2, IFNB1, IFNE, IFNGR2, IFRD1, IGFLR1, IKBKB, IL10RA, IL12A, IL13RA1, IL15, IL15RA, IL16, IL1B, IL1R1, IL1RAP, IL1RN, IL27, IL4I1, IL6, IL6ST, IMMT, INHBA, INSIG1, IQGAP2, IRAK1, IRAK2, IRAK3, IRF1, IRF2BP2, IRF7, IRF8, IRS2, ISCU, ISG15, ISG20, ITGA4, ITGA5, ITGAE, ITGB2, ITGB8, ITPR1, IVNS1ABP, JAG1, JAK1, JAML, JARID2, JDP2, JOSD1, JPT1, JUNB, JUP, KCNAB2, KCNK6, KCTD20, KDM5A, KDM6A, KIAA0232, KIF22, KIF5B, KLF11, KLF2, KLF3, KLF4, KLF6, KLF9, KLHDC7B, KMT2A, KMT2C, LAMTOR1, LAMTOR5, LAP3, LASP1, LBR, LCP1, LCP2, LDLR, LENG8, LGALS1, LGALS3, LGALS3BP, LGALS9, LHFPL2, LILRA5, LILRB1, LILRB2, LILRB3, LILRB4, LIMD2, LITAF, LMNB1, LMO2, LONRF1, LPGAT1, LPP, LRPPRC, LRRC25, LRRC4, LRRFIP1, LRRFIP2, LRRK2, LSM6, LSM8, LSP1, LST1, LTA4H, LUC7L3, LY6E, LYSMD2, LYST, LYZ, M6PR, MACF1, MAD1L1, MAF1, MAFB, MAFF, MAP1LC3A, MAP3K1, MAP3K20, MAP3K3, MAP4K4, MAP7D1, MAPKAPK2, MAPKAPK3, MAPRE2, MARCHF1, MARCKSL1, MASTL, MAT2A, MAZ, MBD4, MBNL1, MBP, MCL1, MDM2, MDM4, MED13L, MEF2C, MEGF9, MGAT4A, MIA3, MIDN, MIS18BP1, MITF, MKNK2, MKRN1, MLXIP, MOB3A, MPEG1, MPHOSPH8, MPP1, MS4A4A, MS4A6A, MS4A7, MSL1, MT-ATP6, MT-CO1, MT-ND4, MT2A, MTCH1, MTDH, MTMR14, MTSS1, MX1, MX2, MXD1, MXD4, MXI1, MYCBP2, MYL12A, MYL6, MYLIP, MYO1F, MYO9B, N4BP1, N4BP2L2, NAAA, NABP1, NACA, NAIP, NAMPT, NANS, NAP1L1, NAPA, NARS1, NASP, NCF2, NCKAP1L, NCOA1, NCOA4, NCOA7, NCOR1, NCS1, NDUFAB1, NDUFB5, NDUFS2, NDUFV3, NECTIN2, NEDD4L, NEMP1, NEURL3, NEXN, NFAM1, NFAT5, NFATC2IP, NFIA, NFIC, NFKB1, NFKB2, NFKBIA, NFKBID, NFKBIZ, NHERF1, NIN, NLRP1, NMD3, NMI, NOP10, NOP53, NOTCH2, NPC2, NPEPPS, NPM1, NR3C1, NR4A1, NR4A2, NR4A3, NRIP1, NRP2, NSA2, NSD1, NT5C3A, NUCKS1, NUCLEOLIN, NUDT3, NUFIP2, NUMB, NUP214, NXT1, OAS1, OAS2, OAS3, OASL, OAZ2, OCIAD1, OGA, OGFRL1, OGT, OSBPL11, OSM, OSTC, OTUD1, P2RX4, P2RY13, PA2G4, PABPC1, PABPN1, PAK1, PAK2, PAPOLA, PARK7, PARP12, PARP14, PARP9, PATL1, PCBP2, PCSK7, PDCD4, PDCD6, PDE4A, PDE4B, PEBP1, PECAM1, PELI1, PER1, PF4, PFDN5, PFKFB3, PGAM1, PGAP1, PGGT1B, PGLS, PHB2, PHIP, PHKB, PHLDA1, PIAS1, PID1, PIK3AP1, PIK3CG, PILRB, PIM3, PJA2, PLA1A, PLAC8, PLAUR, PLBD1, PLD4, PLEK, PLEKHF2, PLEKHM2, PLEKHO1, PLEKHO2, PLIN2, PLSCR1, PLXDC2, PLXNB2, PMAIP1, PML, PNISR, PNN, PNPLA8, PNPT1, POLR1F, POLR2J3, POU2F2, PPA1, PPBP, PPCS, PPHLN1, PPIF, PPIG, PPIP5K2, PPM1F, PPM1G, PPM1K, PPP1CA, PPP1CB, PPP1CC, PPP1R12A, PPP1R14B, PPP1R15A, PPP1R18, PPP1R9B, PPP2R2D, PPP4R2, PRAM1, PRDM1, PRDM8, PRKAR1A, PRKAR2A, PRKCB, PRKDC, PRMT2, PRMT2IP, PRP4K, PRPF38B, PRPF40A, PRPF8, PRXL2C, PSIP1, PSMA1, PSMA3, PSMA5, PSMD13, PSMG2, PSTPIP2, PTAFR, PTAR1, PTBP1, PTEN, PTGER4, PTGES3, PTGS2, PTMA, PTP4A2, PTPN1, PTPN6, PTPRC, PTPRE, PTX3, RAB11FIP1, RAB27A, RAB3D, RAB4A, RAB5A, RAB5IF, RAB8A, RAB8B, RAC1, RAC2, RACK1, RAN, RAP2B, RARA, RASGEF1B, RASGRP3, RASSF2, RASSF4, RBBP4, RBBP6, RBM26, RBM4, RBM5, RBMS2, RBMX, RCSD1, RELT, REST, RGL1, RGS19, RGS2, RHEBL1, RHOA, RHOB, RHOG, RHOQ, RHOU, RIGI, RIN2, RIN3, RIPK1, RIPK2, RIPOR2, RIT1, RLIM, RNASE2, RNASEK, RNF130, RNF166, RNF19A, RNF19B, RNF213, RNF7, RNPEPL1, RNPS1, RP2, RPL10, RPL10A, RPL13, RPL13A, RPL14, RPL15, RPL17, RPL18, RPL18A, RPL19, RPL21, RPL22, RPL22L1, RPL23, RPL23A, RPL24, RPL26, RPL27, RPL27A, RPL29, RPL3, RPL30, RPL32, RPL34, RPL35A, RPL36AL, RPL39, RPL4, RPL5, RPL6, RPL7, RPL7A, RPL8, RPL9, RPLP0, RPLP1, RPLP2, RPS10, RPS13, RPS14, RPS15A, RPS17, RPS2, RPS23, RPS24, RPS27, RPS27A, RPS3, RPS3A, RPS4X, RPS4Y1, RPS5, RPS6, RPS6KA3, RPS7, RPS8, RPSA, RSAD2, RSF1, RSL24D1, RSRP1, RTCB, RTF1, RTN3, RTRAF, RUBCN, RXRA, RYBP, S100A10, S100A12, S100A8, S100A9, SAMD4A, SAMD9, SAMD9L, SAMHD1, SAMSN1, SAR1A, SASH3, SAT1, SBNO1, SCAMP4, SCARB2, SCIMP, SCPEP1, SDCBP, SEC11A, SEC14L1, SEC62, SELENOK, SELL, SEPTIN2, SEPTIN7, SEPTIN9, SERBP1, SERPINB6, SERPINB9, SERTAD3, SET, SF1, SF3B1, SF3B2, SF3B6, SFPQ, SFT2D2, SGK1, SGMS1, SGMS2, SGTB, SH3BP2, SH3KBP1, SH3RF1, SHFL, SHTN1, SIAH2, SIGLEC1, SIVA1, SKAP2, SKI, SLA, SLAMF7, SLBP, SLC11A1, SLC12A6, SLC1A3, SLC24A4, SLC25A28, SLC25A3, SLC25A37, SLC25A5, SLC25A6, SLC26A11, SLC30A1, SLC39A8, SLC43A2, SLC5A3, SLC66A3, SLC71A1, SLC7A5, SLC7A7, SLC9A8, SLCO3A1, SLFN5, SMARCA5, SMARCC1, SMC3, SMCHD1, SMG1, SMU1, SNAP23, SNRNP70, SNU13, SNX17, SNX18, SNX2, SNX27, SNX5, SOCS1, SOCS3, SOD2, SORL1, SOS2, SP100, SP3, SPAG9, SPATA13, SPATS2L, SPECC1, SPG21, SPI1, SPN, SPRY2, SQSTM1, SRGAP2, SRP72, SRP9, SRRM2, SRSF2, SRSF5, SRSF6, SRSF7, SRSF9, SSB, SSBP4, SSH2, SSR1, SSR2, SSR3, ST13, ST8SIA4, STARD7, STAT1, STAT2, STK10, STK17B, STK4, STX11, STX16, STX7, STXBP2, SUGP2, SUGT1, SULF2, SULT1A1, SUMO2, SUMO3, SYK, SYNE3, SYPL1, TACC1, TAF15, TAGAP, TALDO1, TAOK1, TAOK3, TAP1, TAPBP, TAX1BP1, TBL1XR1, TBXAS1, TCN2, TENT4A, TENT4B, TENT5A, TGFBI, TGFBR2, TGIF1, THAP2, THBS1, THEMIS2, THRAP3, TICAM1, TIPARP, TKT, TLE3, TLK1, TLR4, TMA7, TMBIM4, TMC6, TMED10, TMEM123, TMEM14B, TMEM14C, TMEM154, TMEM170B, TMEM176A, TMEM176B, TMEM70, TMPO, TMSB10, TMT1A, TNF, TNFAIP2, TNFAIP3, TNFAIP8, TNFRSF10B, TNFRSF1B, TNFRSF21, TNFSF10, TNIP1, TNNT1, TNRC6B, TOMM20, TOMM6, TOMM7, TOPORS, TP53BP2, TP53INP2, TPD52L2, TPM3, TPM4, TPR, TPT1, TRABD, TRAF1, TRAF3IP2, TREM1, TRIB1, TRIB2, TRIM22, TRIM25, TRIM26, TRIM33, TRIM44, TRIM8, TRIR, TSC22D2, TSC22D3, TSNAX, TSPOAP1, TTC14, TTC3, TTC39C, TUBA1B, TWF2, TXN, TXNDC11, TXNIP, TYMP, U2SURP, UBA52, UBC, UBE2B, UBE2I, UBE2M, UBE2R2, UBE2Z, UBN2, UBR2, UCP2, UGP2, UNC119, UQCRB, UQCRC2, USP18, USP3, UTRN, VAMP2, VAPA, VASP, VCAN, VCPIP1, VIM, VMP1, VPS13C, VPS28, VPS35, VPS36, VSIR, WARS1, WASF2, WDFY1, WDFY2, WDR26, WDR45B, WDR82, WHAMM, WIPF1, WIPI2, WNK1, XAF1, XBP1, XRCC5, XRCC6, XRN1, XRN2, YBX3, YIPF4, YME1L1, YPEL2, YPEL3, YPEL5, YWHAB, YWHAQ, YY1, ZBP1, ZBTB43, ZBTB7A, ZC3HAV1, ZCCHC2, ZDHHC7, ZEB2, ZFAND2A, ZFAND5, ZFC3H1, ZFP36L1, ZFP36L2, ZFYVE16, ZKSCAN1, ZNF106, ZNF148, ZNF217, ZNF281, ZNF292, ZNF331, ZNF503, ZNF638, ZNF652, ZNF684, ZNF703, ZNFX1
